Paper: PMC3827935
Gene lists read by software from the paper's tables and supplementary files (Rummagene). Names were converted to human gene symbols, whatever the organism studied; row order is not kept.

Column: 1742-4690-10-106-S1.docx-1-Unnamed_0
Caption: We implemented the "CuRe" (Cumulative Restriction) TLDA to measure the mRNA expression of 34 anti-HIV-**1**  Additional file 1: Figure S1FACS-based sorting of CD4+ T cell subpopulations. PBMCs were isolated by Ficoll density gradient, stained with aqua amine reactive dye, and then stained with fluorescently-conjugated monoclonal antibodies against CD3, CD4, CD45RO, CD27, CCR7, CD57 and CD14. After gaining on lymphocytes and singlets, and excluding non-viable cells (using amine reactive dye) and CD14+ monocytes, CD3+CD4+ cells were sorted as illustrated: (1) Naïve (CD45RO-CCR7+CD27+CD57-); (2) Central Memory (CD45RO+CCR7+CD27+); (3) Transitional Memory (CD45RO+CCR7-CD27+); and (4) Effector Memory (CD45RO+CCR7-CD27-). Table S1. Subject characteristics. Table S2. P values for inter-disease state gene expression comparisons  Click here for file
Genes (30): TRIM5 TRIM26 TRIM11 RTF1 ISG15 RSAD2 TRIM14 MOV10 IFITM3 PAF1 TRIM21 BST2 SAMHD1 HERC5 APOBEC3D TRIM22 APOBEC3G TRIM32 SLFN11 CTR9 APOBEC3H APOBEC3F TRIM28 IFITM2 APOBEC3C APOBEC3B EIF2AK2 RNASEL APOBEC3A IFITM1

Column: 1742-4690-10-106.nxml--Name
Caption: elite controllers (p = 0.007), ART-suppressed (p = 0.002), or uninfected controls (p = 0.00**3**)  Anti-HIV-1 restriction factor mRNA relative copy number 1APOBEC3AAPOBEC3BAPOBEC3CAPOBEC3DAPOBEC3FAPOBEC3GAPOBEC3HBST2CDKN1A (P21)CTR9EIF2AK2HERC5IFITM1IFITM2IFITM3ISG15MOV10PAF1RNASELRSAD2 (Viperin)RTF1SAMHD1SLFN11TRIM11TRIM14TRIM19 (PML)TRIM21TRIM22TRIM26TRIM28TRIM32TRIM5
Genes (9): SAMHD1 HERC5 SLFN11 MOV10 CTR9 RNASEL ISG15 PAF1 RTF1

Column: 1742-4690-10-106.nxml--Unnamed_0
Genes (29): TRIM26 APOBEC3B IFITM1 TRIM11 BST2 TRIM22 SAMHD1 TRIM14 TRIM32 APOBEC3G MOV10 APOBEC3F APOBEC3A APOBEC3H HERC5 ISG15 RNASEL APOBEC3C IFITM3 CTR9 SLFN11 TRIM21 IFITM2 TRIM5 RTF1 PAF1 APOBEC3D EIF2AK2 TRIM28
